Gene lists read by software from the paper's tables and supplementary files (Rummagene). Names were converted to human gene symbols, whatever the organism studied; row order is not kept.

Genes (20): SYTL5 BMP4 CPA4 PDLIM5 GSTA1 RGS4 VSNL1 COL24A1 TMT1A IQGAP2 TESC PLEKHS1 SPRY2 FGF9 HTRA1 RND2 GRIK4 DDIT4L CXCR4 TNIK
Column: nihms-1541047.nxml--Gene_Symbol
Caption: over expression were shown in Table 2, and which were down-regulated were shown in **Table 3**  Top 20 differentially expressed genes up-regulated in both DCLK1 over expressed Clone A and B compared to control cells (WT)RGS4SYTL5FGF9CPA4BMP4HTRA1VSNL1TNIKCOL24A1METTL7APDLIM5RND2GRIK4IQGAP2TESCCXCR4SPRY2GSTA1PLEKHS1DDIT4L

Paper: PMC7170768
